Source: Rummagene, which extracts columns of genes from supplementary tables. Genes are given as human symbols even where the study used another organism, and not in the table's order.

Genes (15): FBXO21, SLC25A19, SH3BGRL3, HMGA2, KIAA1143, MED20, MT1F, TLE1, AURKAIP1, SERPINE1, PRRC2B, GATD1, MBNL2, MVB12A, TXNL4B
Column: 42003_2024_6803_MOESM4_ESM.xlsx-Filtering_of_data-Unnamed_0

Genes (10): CDH11, FLRT2, AURKAIP1, NOL4L, MT1F, FBXO21, PRKACA, MBNL2, GATD1, POP4
Column: 42003_2024_6803_MOESM4_ESM.xlsx-Filtering_of_data-Unnamed_4

Genes (103): VMA12, SH3BGRL3, FOXC1, HMGA2, FAM234A, TXNL4B, NOPCHAP1, ZFP36L2, NR2C1, C9, ALPK2, TSSC4, RYBP, PLP2, YDJC, MMP3, EMC10, PRKACA, SAGE1, ERRFI1, SNAPC4, GSTZ1, TANK, PTP4A1, PRPS2, MRPL42, RBMS2, ACTR1B, SHQ1, GEM, BDH1, PKIG, YIPF4, TBC1D10B, BET1L, C15orf40, MAML1, MT1X, NDUFA5, MVB12A, FBXO21, RPL35, ANKRD16, TMBIM1, SIL1, LRCH2, ADGRE3, ZKSCAN8, CDH11, AKT1S1, RNF115, MCEE, ZNF319, UBXN2A, POP4, ABHD5, DYNLT3, JRK, NABP2, GSTM4, C1orf52, MPDU1, RAB6D, ZNF770, AURKAIP1, DGUOK, ZNF639, RIPK2, PHYKPL, MRPL30, CARD11, FLRT2, MRPL28, POLR3H, PFDN4, NAV3, CWC15, SERPINE1, CHRAC1, MLLT10, CDK2AP1, APOA4, SLC19A1, PIMREG, SS18L1, CNOT11, METTL5, TPM3, PPP1R9A, ARL8B, OSGIN1, MSL1, FGF1, MYL5, OGFRL1, NDUFC2, RPS19, LRP8, TK1, SLC43A3, RIC8B, UMAD1, TMED8
Column: 42003_2024_6803_MOESM4_ESM.xlsx-Filtering_of_data-Unnamed_8

Genes (103): RBMS2, HMGA2, NR2C1, BDH1, BET1L, MAD2L1, TMED8, ADGRE3, NDUFA5, SIN3B, PKIG, TLE1, CNOT11, EPHX1, DDOST, ACTR1B, SIL1, ERRFI1, MMP3, YIPF4, CSNK1D, APOA4, PPP1R9A, AURKAIP1, C15orf40, PTP4A1, MVB12A, PTGFRN, ANAPC16, RPL35, CASP4, EIF4E2, PFDN4, ABHD5, GON4L, RIC8B, SLC38A7, SH3BGRL3, UMAD1, LRP8, DYNLT3, RPN2, MRPL30, AIF1L, VMA12, POP4, OFD1, HLA-A, RIPK2, PBXIP1, FGF1, RAB6D, AKT1S1, CDC26, GEM, MT1X, TMBIM1, MRPL42, RILPL1, EDIL3, C9, EMC10, ING2, GSTM4, UBXN2A, STX17, ELOVL5, NDUFC2, PRPS2, DGUOK, MARS2, ZNF770, MED20, TXNL4B, NOPCHAP1, MLLT10, CARD11, BAK1, TSSC4, EIF3M, JRK, PHYKPL, SLC43A3, CDH11, GET4, THAP11, OSER1, ATRN, PRKACA, RASSF2, MRPL28, FBXO21, KIAA1143, TRAPPC13, YDJC, PIMREG, MPDU1, IREB2, NAV3, NAA16, OGFRL1, PDCD4, RPS19
Column: 42003_2024_6803_MOESM4_ESM.xlsx-Filtering_of_data-Unnamed_12

Genes (86): HMGA2, ARL8B, UBALD1, PRKACA, DYNLT3, BDH1, RNF115, GEM, YDJC, ILDR2, AKT1S1, ZNF451, MRPL28, SIK2, DGUOK, ZNF770, INO80, FLRT2, ACTR1B, MAML1, KRT6B, MPDU1, SH3BGRL3, LRCH2, ALPK2, POP4, TRAPPC13, SLC43A3, ABHD5, TLE1, LRP8, TMBIM1, MT1F, YIPF4, DOHH, NSMCE1, NDUFA5, FOXC1, MT-ATP8, JRK, UBXN2A, GON4L, TBC1D10B, EMC10, MBNL2, CHRAC1, GET4, MRPL42, IREB2, MRPL30, AURKAIP1, TSSC4, POLR1G, EIF4E2, CDK2AP1, AIF1L, PFDN4, PLP2, MVB12A, TXNL4B, RBMS2, MED20, CDC26, APOA4, BET1L, PDCD4, MYL5, ERRFI1, KIAA1143, C15orf40, DDOST, FGF1, RPS19, CNOT11, PIMREG, NHSL1, ZNF319, CDH11, ZNF639, SNAPC4, RPL35, RIC8B, GPANK1, FDFT1, CARD11, RYBP
Column: 42003_2024_6803_MOESM4_ESM.xlsx-Filtering_of_data-Unnamed_16

Genes (56): PKIG, SLC43A3, NDN, C15orf40, SIL1, APBB2, POP4, UMAD1, SIK2, PFDN4, CDK2AP1, SEC61A1, DGUOK, PRKACA, CDC26, ADH5, GATD1, NOL4L, MPDU1, PSMA4, DYNLT3, TSSC4, ANKRD16, RRM2, PIMREG, NABP2, TK1, TLE1, ZKSCAN8, VMA12, FBXO21, EEF2K, SH3BGRL3, RPS19, C9, MVB12A, SLC25A19, RYBP, MBNL2, PDXP, MT1X, CDH11, GET4, CNOT11, ELOVL5, FOXC1, MRPL30, TXNL4B, EIF4A3, FLRT2, WDR6, MRPL42, ZSCAN18, HMGA2, EMC10, RPL35
Column: 42003_2024_6803_MOESM4_ESM.xlsx-Filtering_of_data-Unnamed_20

Genes (25): MAD2L1, HLA-A, SERPINE1, AURKAIP1, IGSF3, CASP7, PRKACA, GOLPH3, MVB12A, RRM2, MT-ATP8, RBMS2, CSNK1D, DYNLT3, TLE1, MT1F, GATD1, KIAA1143, FBXO21, SLC25A19, STAT5B, MT1X, CHD7, FLRT2, MED20
Column: 42003_2024_6803_MOESM4_ESM.xlsx-Filtering_of_data-Unnamed_24

Genes (41): DGUOK, MVB12A, CNIH4, SERPINE1, TXNL4B, FOXC1, MRPL42, DYNLT3, IL1RAP, LMAN2L, MT1X, CDH11, MPDU1, PHYKPL, RPIA, ZKSCAN8, POLR1G, TLE1, APBB2, RRM2, GPD1L, ARL8B, CDK2AP1, GET4, RBMS2, AURKAIP1, THAP11, SLC43A3, PFDN4, SEC61A1, LAMB2, RPS19, SLC25A19, TK1, ZSCAN18, FAM111A, NDN, PRKACA, EMC10, FDFT1, SIN3B
Column: 42003_2024_6803_MOESM4_ESM.xlsx-Filtering_of_data-Unnamed_28

Genes (24): TK1, ABHD5, TIAM1, JRK, GET4, AURKAIP1, RBMS2, ALPK2, CNOT11, KRT34, TMBIM1, TBC1D10B, FBXO21, DGUOK, NABP2, FLRT2, APOA4, HMGA2, VMA12, TXNL4B, PRKACA, CDC26, YDJC, RPS19
Column: 42003_2024_6803_MOESM4_ESM.xlsx-Filtering_of_data-Unnamed_32

Genes (409): TMEM214, SKP2, MT-ATP8, ATP7A, EIF3M, MMS19, NHSL1, LOXL2, ROR1, POFUT1, ZCCHC4, FOXC1, ARHGDIB, ENDOG, ALPK2, EIF4E2, TIAM1, NCEH1, NAA16, DGUOK, MED20, YDJC, SLC38A7, SNAP23, EIF1, INO80, WIPF2, YIPF4, CDC26, CFAP97, AEN, SCOC, PLP2, FEM1B, TMEM258, ITGA5, EMC10, PFDN4, ARHGEF2, TRIM21, RRM1, NOPCHAP1, ARL4C, BET1L, AGO2, PCOLCE, POLR3D, PPP2R3A, RPL9, GPANK1, LRCH2, MRPL30, ARL8B, SEC61A1, CCNDBP1, GATD1, SS18L1, RNF115, GALT, MRPL28, OSER1, RAB6D, ADAM9, RBMS2, GAN, GOLPH3, UEVLD, SH3BGRL3, ITM2C, TNS2, RPN2, RTCA, GOLIM4, RPS15A, GRB10, UMAD1, FAM3C, ZNF593, ALB, MOV10, DYNLT3, TIMP2, ABHD5, MAN1B1, MT1F, EIF1AD, RYBP, OFD1, JUN, C1orf198, KRT81, CAMK2G, DOHH, DAG1, EFR3A, DLG5, GEM, KANK2, SCD, BDH1, YAP1, PTPN14, RND3, RPIA, PSMA4, STX17, FBXO21, TRAPPC13, MYLK, ZNF451, HSD17B4, L1CAM, LPCAT4, EIF4EBP2, ZFP36L2, DDX39A, ESPL1, PCYOX1, SMN1, SNAPC4, MLLT10, HNRNPA1L2, DSG2, RPS19, TBC1D23, MAFF, UBALD1, MEAK7, LAMB2, PIMREG, SUMO1, PLIN2, GPD1L, HK2, TRPC4AP, YBX3, NDN, XPR1, CGN, TANK, SNAPC1, GNB1L, WDR6, SPARC, POLR2D, THAP11, LZTS3, TSC1, PTDSS1, NUCKS1, PSMA2, FADS1, NR2C1, GON4L, KRT34, JADE3, AURKAIP1, ARHGAP10, BPNT2, GSPT1, ZC3HAV1, RPS15, ANKRD52, PSMB8, SDHA, C1orf52, ADAM10, POLR1G, ADGRE5, DTX3L, PKIG, MPDU1, LMAN2L, PSRC1, PNO1, PDXP, IGSF3, MMP3, TMEM245, PARP14, HLA-A, VANGL2, ERI3, SLC25A19, SAGE1, DPYSL5, DZIP3, RAB11FIP1, RACGAP1, PLPP2, KRT6B, ANAPC16, METTL5, TXNRD2, SYTL4, SNRPD1, BCL2L12, ARF5, DCP2, DNAL1, PRPS2, ARF1, GSTM4, TTYH1, TPD52L1, PNKD, RRM2, PARP12, CASP4, EEF2K, KIAA1143, TMED8, CDC42EP1, SHQ1, CFAP298, NFATC2, COPS7A, PPP1R9A, MARS2, SERPINE1, PBXIP1, DDOST, ANKRD16, GTF2I, MCEE, CWC15, SIL1, PNPLA6, STAT5B, NSMCE1, EEF1A2, RHOF, CENPK, CARD11, C9, FDFT1, TBC1D10B, GNAI2, HMGA2, OLAH, NHSL3, PIKFYVE, GNPDA2, NDUFC2, BAK1, ILDR2, HTATIP2, NUMB, POP4, SGK3, LRRC41, CC2D1B, CTH, FANCE, SESN3, IL1RAP, CNIH4, EPHB3, MVB12A, SYVN1, DHCR24, VGLL4, EPHX1, PTTG1IP, CDK2AP1, AKT1S1, OSGIN1, WFS1, CASP7, ZNF318, PHYKPL, SLC43A3, NDRG2, RIC8B, MGMT, NCF2, AIF1L, FAM111A, PBK, MMP9, PTP4A1, CCDC174, EIF4A3, RIPK2, APBB2, ZNF770, TXNL4B, ZKSCAN8, JAK1, SDC1, CNOT11, N4BP1, RPP30, ELOVL5, STEAP3, RILPL1, TLE1, CHD7, DDX43, TSEN15, MED28, CSNK1D, CIT, UBXN2A, CPA4, APMAP, AP2M1, ZSCAN18, PQBP1, CEBPB, PTGFRN, EDIL3, MYL5, NAV3, SCAP, ACTBL2, TMBIM1, TGFBR2, CEP97, NABP2, RASSF2, NKAPD1, KIF23, FLRT2, SLC19A1, ARNT, VMA12, GPC6, POLR1H, TSPYL1, EIF4EBP1, VAMP2, HSDL2, MAP3K7CL, SUPT7L, ZNF280B, GAPDHS, JRK, SIN3B, C15orf40, GET4, FGF1, MSL1, ZNF639, CD63, PLAU, FADS2, WWP2, OGFRL1, GALNT7, ACTR1B, PARP10, HPX, ZNF319, TK1, PDCD4, TNRC6A, GPAT4, ATRN, ECE1, ERRFI1, POLR3H, TSSC4, MRPL42, CROT, GSTZ1, ABRAXAS1, PRRC2B, PM20D2, CDH11, TMEM209, IREB2, CHRAC1, LAMP2, ATP5F1C, SIK2, ADGRE3, FAM234A, YTHDC2, PRKACA, SLFN5, FRMD5, LRP8, NDUFA5, RPL35, PSMB9, NOL4L, MAD2L1, AGO1, SORT1, VRK3, QSOX2, TRIB3, JUP, MAML1, TPM3, ADH5, GALNT2, SUN2, MYOF, CXADR, ZC3HAV1L, ING2, APOA4, ACAT2, MBNL2, POP7, APAF1, MT1X
Column: 42003_2024_6803_MOESM4_ESM.xlsx-Filtering_of_data-Unnamed_36

Genes (245): STK35, UBXN4, SSR3, ZNF787, ZNF691, AP1G1, METTL2B, KYAT1, THAP1, MRPL27, TIMELESS, LRP1, MRPL44, SMOC1, S100A16, SQSTM1, RBM42, S100PBP, ANKRD39, TINAGL1, TSTD2, DCLK1, GNL3L, GPRASP2, RNF123, TMED3, EGR1, THOC5, UBE2S, LAGE3, MRPS33, COPE, RNF11, TDRD3, NME6, LPXN, TRPT1, RPS6KB2, BUB1, POLR2K, ABCB8, RBM5, AHSG, EXOSC9, PNMA2, CKMT1A, COA3, CENPT, RALA, CRACDL, HPS5, PPP1R11, RHBDF2, ZNF644, RASSF8, LAT2, ZC3H3, MECOM, SERINC1, ZDHHC4, REPIN1, TAF1C, ANXA13, SAP18, MEA1, DIP2A, RAB8A, NFYA, SEPHS2, PIK3R1, FBXW11, CENPH, PCLAF, POLR2H, PRICKLE2, TMPPE, VPS50, RFPL4A, SLC5A6, BAG1, HLA-C, XYLT2, MICAL2, COMMD8, SALL1, ORC3, GOPC, SMAD4, DUSP11, SLC25A22, PARL, LGALS8, IQSEC1, MROH1, CCPG1, TMEM41B, MYRF, ING4, H2AC21, PIR, COL12A1, SMG6, EIF3K, LOXL4, SCAMP3, MLH1, NFKBIB, CCDC90B, IFRD1, RETREG3, CRABP2, CLK1, LPCAT3, PPP1R14C, LAYN, METAP1, SCD5, HMGA1, OPA3, ZFAND6, HOXB9, SEMA7A, TBX3, NDUFB6, SLC38A9, SLC25A5, BRD3, DNAJC19, CD81, SEPTIN3, NCBP2AS2, CTNNBIP1, PUS10, C19orf33, SNX13, KCNN4, PLD1, HSPA13, ORC1, VPS26A, CENPP, GTF2A1, COL28A1, NSUN4, PRMT2IP, OTUB2, GPN3, SIAH1, RABL6, GAMT, TMED2, P3H4, SEMA3C, ADAM19, SH3PXD2A, FERMT1, CCND2, CHURC1, TAF3, RBM23, SLFN14, TYK2, RCE1, SGPP1, KIF3B, PHC3, NECTIN3, DNAJB9, UBE2T, CTSA, PDZD11, RAB11B, TMX4, INTS4, SP110, CDCA7L, ENPP4, RAB21, TMEM50A, ZFC3H1, DCAF7, BMPR1A, METTL15, SLC44A1, RPS6KA4, ASXL1, ATAD2B, MACIR, PHYHIP, FMNL3, STK17A, AGA, LRRC45, PPIF, CUL4B, MRFAP1, ID1, CPM, ITPRIPL2, ATAD2, PPP1R16A, ALKBH8, UBE2B, MAP2K1, UCK1, CD59, CDKN2B, CUL7, NFYC, ENKD1, LTBP2, POLR2E, MIEF1, CDKN3, LIMK2, RBM4, RC3H2, GTF3C3, LTF, TMEM160, NUBP2, NUP188, N4BP2L2, PCGF5, IPO9, TIMM8B, TMT1B, WDR45, PRPF38A, RUSC1, TMEM109, SCO1, PIAS4, HAUS4, GLRX, CIZ1, CERS5, RBBP5, CHEK2, ASAP3, TFE3, CASP9, NDUFV3, CD274, SMU1
Column: 42003_2024_6803_MOESM4_ESM.xlsx-Final_hit_lists_for_analysis-E2B_aCS3_hits

Genes (177): TULP3, FNDC3B, MAP2K5, NECAP2, NSRP1, MORC3, ELL, COMMD2, ZNF609, FNBP4, TAF1C, FAS, RHBDF1, PRKAB1, INCENP, ATF3, POLR2J, BIRC2, CDCA8, GTF3C3, BTF3, MGST3, TNFRSF10B, PDE8A, FBXO11, ZFAND6, NRAS, CCDC90B, HK2, HNRNPM, CUL4A, CLSTN1, ENO2, RALA, NFYC, SGO2, UBE2D1, NPTN, NNMT, FBXO3, SERPINH1, ENOPH1, SAP130, MIS18BP1, KIN, CENPF, HDAC3, SESN2, RASSF8, ARG2, TRAPPC3, COL6A3, BLM, NOAZFP, NPC2, DNASE1L1, DYNLL1, DCAF7, NEDD4L, SRFBP1, RPS20, FAR1, UBE2S, AKAP1, TIAL1, GOPC, NDUFAB1, STK17A, ANKLE2, CENPQ, CIZ1, ATAD2, ZFAND2A, CRABP2, PSMB10, ACP1, RLIM, TRIM24, STX6, CDKN1B, BLVRB, CTH, UBE2T, UBE2V1, CCND2, UNC119B, BUB1, HNRNPH2, MT2A, IRF2BP2, RND3, MAFF, GSE1, CENPH, NPM1, TIMELESS, COL1A1, PRC1, SQSTM1, RBM5, ZDHHC4, ETS1, CDC7, DCUN1D1, NOP53, LBH, SEPTIN2, TIMP1, MIER1, PLK1, LMAN1, XRCC4, NSA2, EGR1, TUBA1C, MSL2, TOMM40, TDP2, ATE1, CDCA7L, OSBPL10, MAGED1, SNRPC, S100A10, YBX3, COL2A1, ANLN, UCK2, ANK2, CEP44, MRPS6, CDC20, PSTPIP2, SHCBP1, YRDC, ARHGEF6, MT1E, TFAM, AP3S1, HMMR, SOAT1, CMSS1, PCM1, GPALPP1, CNOT4, CDC123, PAPOLG, HPSE, KIF20B, POLR2H, MACO1, DNAJB5, RAVER1, UBXN1, CDCA2, PRR11, FKBP8, CYB5R1, NUSAP1, HMOX1, CBX1, RASSF1, HMG20B, FUNDC2, NAB2, RPL23, ALKBH1, RFPL4A, ID1, TRIM56, PRMT6, SNRPA1, MTFP1, UNC5B, RNF115, SLC1A4, CDKN1A
Column: 42003_2024_6803_MOESM4_ESM.xlsx-Final_hit_lists_for_analysis-E2D1_aCS3_hits

Genes (134): PRR11, DNASE1L1, PSTPIP2, TRIM27, ARID5B, BLVRB, TIMP1, FBXO3, HSDL1, SLC1A4, CTH, WNK3, PCM1, NFX1, MTFP1, POMGNT2, UBXN4, CHURC1, FHIP2B, FRMD6, RABAC1, SZRD1, YBX3, COL6A3, RAVER1, MACO1, TM9SF2, ZCCHC8, UBE2D1, HUWE1, SETD7, NEDD4L, TCF25, CEP192, CD59, RNF181, MUL1, UCK2, CUL4A, ANKRD52, TXNIP, NOP53, CSTA, MRPL13, DYNLL1, POLR2K, STARD3NL, ORC5, COL1A1, RBIS, HKDC1, SAP130, EGR1, NFYC, PSMB10, DCAF15, GPRASP2, RASSF8, BIRC2, RNF4, TRIM56, HEXIM2, ARG2, JUND, BBC3, TOMM40, DTX3L, USP40, CCDC14, RNF216, FNDC3B, CDK17, CTU2, CDKN1A, NUSAP1, ETS1, LHPP, TIA1, RLIM, AMD1, HMG20B, QSOX1, CDC34, TAF1C, UNC119B, CDC123, CUL4B, TDP2, DCAF8, SRFBP1, TM9SF4, DLG5, FTL, ATF3, LIN54, YIPF3, DCAF10, CCND2, S100A10, PRKAB1, MIB1, FAM107B, RNF115, CAD, CENPH, GPC6, SMURF2, MGAT2, POC1A, CBL, ENOPH1, WBP2, RPS15, SELENOK, UBE2S, FDFT1, TIAL1, TUBA1C, CCDC90B, NAB2, RPL3, PHAF1, ID1, CBLB, RALA, ZNF691, SORT1, WDR41, B3GLCT, KLHL13, IRF3, TULP3, UBE2T, TK1
Column: 42003_2024_6803_MOESM4_ESM.xlsx-Final_hit_lists_for_analysis-E2D1_NSa5_hits

Genes (283): DYSF, NFKBIB, ZBTB14, ARID5B, S100PBP, TBC1D20, ADAM19, TK2, MBOAT2, COX11, RHBDF2, CRCP, RFPL4A, OTUB2, YOD1, RIOK3, LTBP2, ARL14EP, CFAP410, DIP2A, TLE5, NFYC, PIAS1, CHEK2, BCL7B, GTPBP2, GLT8D1, TRIR, AHSG, KYAT1, GFER, COL28A1, ARG2, UBQLN2, SALL1, WDR81, ELOF1, TMEM223, TYK2, GSPT2, DNAJB9, TSPAN9, NCKAP5L, BLOC1S4, IPMK, MTIF3, TMEM259, MAP3K1, BMP2K, EMC9, XYLB, RUSC1, RPS6KB2, ABCC1, NUS1, IFT54, MACIR, GEMIN8, DNAJB6, METTL15, PHAF1, TNK2, PPP2R3C, OGFOD3, SLC38A9, SSR3, POLR2K, GTF2A2, COA3, NECTIN3, ZGPAT, CENPP, PTX3, SLC31A1, UIMC1, PKIB, ANKRD13A, MICAL2, NKIRAS2, DNAJA4, GTF2A1, CRACDL, TRPT1, FAM32A, CDC50A, TAF3, VPS37B, CASP9, HOXB9, SAP30, IFT25, SLC12A9, CARNMT1, NSUN4, NBEAL1, HLA-C, KLF16, BOLA1, ABCB1, GEMIN6, SLFN14, CD274, LAGE3, GLRX, TXN2, LPCAT3, RAB8A, DCBLD2, MOCS2, TRIM13, RBM4, GM2A, SMNDC1, LAYN, FKBP2, GEN1, ZCCHC9, HSPA6, TMUB2, SCD5, TOX4, WNK3, UXS1, TMEM50A, IER3IP1, MSI1, SIAH1, HSPA1L, SDK2, UCK1, SNCB, BKGD, AKAP17A, TMEM222, ARAP2, OPA3, ID1, NAB2, TAF1C, VHL, MAPK1IP1L, MED11, DMTN, ZFP36L1, SERINC1, ASB1, TRAM2, TMEM41B, LIPA, BUD13, GABARAPL2, NHEJ1, IFT46, TRIAP1, WASF3, LOXL4, ZC3H3, NOP10, NSMCE4A, WDR45, PTER, SLC5A6, NPHP3, ZNF654, HERPUD1, TCF4, MYO18B, ITPRIPL2, TBX3, IGFBP7, URGCP, ZNHIT3, EXT1, ZBED5, MMAB, SEPHS2, PPP1CB, SASH1, SP110, POLR2L, KAT5, SRR, SP4, ARFRP1, SCAMP4, LRRC45, FMNL3, PIK3CD, SNX13, IRF3, METTL2B, RMI2, ELOA, PIK3R1, TMEM109, FAM171A2, CENPN, SCAMP3, ZHX2, EPG5, OVCA2, RPS6KA4, AZI2, CDC42EP2, APOBEC3B, ANXA13, XYLT2, BMPR1A, PUS10, RNF138, TMEM160, D2HGDH, DNAJC14, MACO1, CYBRD1, EGR1, MAPDA, EI24, NFKBIL1, KIFC3, PNMA2, FZD2, RAB4B, TFE3, MCM10, TMED3, TBCEL, RPL26, CASKIN2, HEXIM2, NDUFB6, MYRF, SLC44A1, CLTA, FHIP1B, SMOC1, MINK1, SRSF10, S100A4, HSPA1A, ANKRD39, CKMT1A, GNB4, PHYHIP, NSMCE2, ARMC1, ING1, CLSTN1, UBE2B, NUAK1, HABP4, PPIF, SLC25A22, MACF1, LDLRAP1, TIMP1, HINT3, RSL24D1, LAT, MIF4GD, YY1AP1, NDUFV3, SCEL, ZNF512B, MSANTD2, TNRC18, PDSS1, CENPH, SMYD4, CGAS, RBM18, RETREG3, TRAPPC1, DCLK1, COX16, B4GALT1, PLCG2, LRRC42, CDKN2B, MED26, INO80C, YRDC, STK35
Column: 42003_2024_6803_MOESM4_ESM.xlsx-Final_hit_lists_for_analysis-VHL_aCS3_hits

Genes (199): CD59, ATAD2, MSL2, ELP5, PPP1R16A, TRIAP1, SESN2, SRA1, CENPX, MACIR, WDR35, LAT2, LGALS8, UBE2T, SLC38A9, ISY1, TIMELESS, TPRN, TRPT1, ATG14, GON7, SALL1, ZNF711, CASP2, ANKRD52, PNMA2, YY1AP1, OVCA2, GOLPH3L, PPP1R14C, RAB21, COA3, GFER, RND3, BUB1, ORC3, PRKCQ, NUDCD2, MEA1, SCAMP4, XYLB, POLR2K, PPP1CB, TIMM8B, BLOC1S2, MOCS2, ATAD2B, TSC22D1, PUS10, GTF3C3, FAM171A2, CRELD2, ADGRB1, S100A4, ID1, C19orf33, TAF1C, PRAME, HMGB3, NFYC, DUSP11, EMC9, GTF2A2, TYK2, LIPT1, SYNC, ARFRP1, CNPY3, NUP188, ZFAND2A, NFKBIB, FAM221A, OSTC, ARMC5, MRPL27, ZSCAN26, SEMA7A, DXO, XYLT2, TCAF1, MAGEA1, ZNF385A, UCK1, STK17A, LTBP2, MSI1, CLSTN1, GRK6, RETREG3, ITPRIPL2, NXN, CD46, HMOX1, SQSTM1, PHAF1, MICAL2, SMOC1, ALKBH8, MTIF3, EGR1, GLRX, CKMT1A, ZNF629, TXNDC17, MAP3K1, TMT1B, BMPR1A, RRP36, GOPC, HLA-C, RAB8A, S100PBP, TXNDC15, MLH1, PUM3, COBLL1, DYNLT1, PHYHIP, SLC7A5, CHMP4B, NECTIN3, INTS7, CUEDC2, ZDHHC4, HDDC2, EDF1, DNAJC16, SOWAHC, GPRASP2, MTF1, TFDP1, CBX6, UBE2S, DDX19B, MYRF, S100A13, TAF3, TFE3, INTS4, AGTPBP1, PIAS4, HSPA1A, LPXN, AIRIM, METTL2B, EXOSC9, CHURC1, CD274, EZHIP, UBE2D1, PLEKHF2, UXS1, MMACHC, PRKCZ, RFPL4A, NSMCE2, CENPH, UNC119, RNASEH1, TSKU, RASSF8, POLR2H, NAB2, RNF11, FADD, COA4, CDH4, CCND2, VPS50, PCGF5, SASH1, SMU1, CENPP, NDUFV3, HYPK, LIMK2, CDC42EP2, CLK1, DCLK1, C9, CHEK2, FGGY, LDLRAP1, RCN3, LOXL4, CDKN2C, RAB11FIP4, UBE2B, CRACDL, NR0B1, DCAF7, CDKN1A, SLC5A6, WASHC3, CRELD1, TXN2, RPL26, MED26, SLC44A1
Column: 42003_2024_6803_MOESM4_ESM.xlsx-Final_hit_lists_for_analysis-E2D1F62A_aCS3_hits

Genes (296): CD59, PARP12, CKAP2L, COPE, NXN, MBNL2, CDC42EP2, UBE2D1, DNAJC19, URI1, PHLDB2, KHDC4, RNF4, PTS, ZHX2, CGAS, WBP2, TIMM8B, SACK1D, AP4B1, ATAD2B, DOK1, SLC5A6, TRIB1, PRAME, UGT8, HIKESHI, TONSL, LARP6, COL5A1, SHCBP1, SMYD4, MYDGF, FAM111B, MEA1, TRIML2, SMOC1, ARL8A, XRCC4, MCM10, TGFB2, TOMM40, NFYC, CENPU, ATF3, SELENOK, BAG3, NUP188, CDKN3, HJURP, ENPP4, TAF7, CDK4, SYNJ2, MT1F, DCAF5, TMEM33, ZWINT, TIAL1, WNK3, ALKBH1, ABL1, MT2A, CLCN7, BIRC2, PRR11, DNAJB1, DZIP3, TXNL4A, SIAH1, UBE2S, TAF1C, RBM4, FBXO11, DUSP11, RETREG3, GON7, TSPYL2, SEPHS2, DNAJA4, MAGEA12, FRMD4A, SDHC, NSMCE3, KIF2C, HAUS4, DNAJC1, YOD1, RNF216, RPL35, CHURC1, AGPAT5, HSPA1L, BTF3, AMIGO2, H1-10, HEXIM2, HYPK, BAIAP2L1, KIF20B, HDDC2, IFT25, CARD10, MT-CYB, WDR76, DCAF15, SPAG1, RNF149, CTNNAL1, MYBL2, FTH1, CPSF1, ESCO2, ID1, SMARCD1, LONP2, GPRC5A, CCN2, TXNDC17, CENPH, GPC6, CENPE, ANKRD1, NSA2, SQSTM1, CCND1, HNRNPDL, ABHD13, CBX8, CACYBP, CDK5RAP2, ANLN, NPM1, RAB35, DIAPH3, RAB8A, RPS17, PLSCR3, FAR1, RAB10, HERPUD1, SAP30, FAM171A1, YDJC, CCND2, FRMD8, PHAF1, KIF20A, TNKS, HSPA6, ARFGAP1, NDUFAB1, DCAF4, COBLL1, IMPDH1, CDO1, TPX2, ZBTB35, NID1, CDKN1A, MAGEA6, NUP155, NECTIN3, ASXL1, ULK3, GTF3C3, PHLDA2, EGR1, SYNE1, NCKAP5L, HMCES, TXN2, MICAL2, PDAP1, PRTFDC1, ATAD2, NCAPG2, VPS26A, ALKBH8, RAB43, CCND3, CRABP2, SESN2, NPC2, ITGB1BP1, ZNF510, RFPL4A, ETS1, C19orf33, SPICE1, MAFG, NUSAP1, FGGY, ISCA2, CTH, COX20, ANKRD52, LMTK2, PRKAB2, MT1E, ATPAF1, AIFM2, DSTN, CDC7, FURIN, SPIRE1, COL1A1, BUB1B, CUL7, PPIF, DCBLD2, EMP3, NOB1, TICRR, HSPA1A, RGS12, TRPC4AP, LGALS8, PIR, PDLIM2, NFYA, RND3, FRMD6, SNAPC1, DCAF7, TUT1, PRC1, BUB1, UCK1, CDC25B, PET100, CDKN1B, RASSF8, MAFF, PPP1CC, ODR4, TIMELESS, KIF13A, SRSF5, TUBA1C, MED11, E2F3, CDCA8, LAMB3, AMOTL2, TRIAP1, CHD3, PLK1, TF, MYO5B, NADK2, GNL2, DHPS, CCNB1, S100A13, SLC30A5, EIF3K, INTS4, BCAR1, RNF111, GOPC, SKIL, JMJD1C, CRACDL, ZFAND2A, LIAS, ZNF691, BMPR1A, HMMR, IFRD1, RPL10L, CLU, MKRN2, AOX1, H2AC21, RLIM, PCYT1A, POLR2K, NFIL3, SPAG5, CLK1, PCF11, ABCB1, DLGAP5, AMD1, POLR2H, THBS1, PICK1, CDCA2, MRPS6, XYLB, FANCG, FYTTD1, MED6, STK11IP, ALKBH4
Column: 42003_2024_6803_MOESM4_ESM.xlsx-Final_hit_lists_for_analysis-E2D1C85A_aCS3_hits

Paper: PMC11415077 (part 1 of 2)
